Paper: PMC12790743
Gene lists read by software from the paper's tables and supplementary files (Rummagene). Names were converted to human gene symbols, whatever the organism studied; row order is not kept.

Column: mmc3.xlsx-Cocul_vs_iSN_alone_DEG_Down-Unnamed_1
Genes (621): TECR, ADCK1, LST1, NPEPL1, MLN, LOXL3, CARD14, NPC1, SYT2, MYDGF, LHX4, ADAMTS1, DNASE2, DAB1, ICAM1, INO80B, OPRK1, HR, APOD, TACC2, NLRC3, SLC31A2, HDAC10, NQO1, B2M, TARBP1, IL1A, MOXD1, CHL1, FCSK, TMC6, ONECUT1, OLFML2A, SH3TC2, NXPH2, MYO1G, LPL, LRTOMT, GRID2, CDKN2D, P2RX7, TIPARP, SLC7A4, RDH14, FLRT3, WNT9A, SPHKAP, LIN28B, ADAM12, NFE2L2, PSEN2, TMED4, ADGRG4, SCML4, CDH3, PAFAH2, GOLM1, GRIA4, GBGT1, SLC22A17, RET, CPVL, PHLDA1, AP1S3, TGIF1, ACSF3, TPBGL, HLA-DQB1, CMTM5, KLHDC9, NR4A1, SSC4D, ASAH1, BTBD16, KCNMB2, CDK2, P2RX6, TDRD7, TRDN, PODNL1, BEX4, BCHE, ATP6V1C1, RING1, ERCC1, PCMTD2, CTSA, HLA-DMB, EXOC3, HEXA, ATAD3C, HEYL, PILRB, SLC17A6, CDK18, SRPK3, MCCC2, S100A4, SEC14L2, TMIGD2, GJB2, GOLGA8T, CNPY2, SLC26A1, ESR2, SCRG1, BAZ2A, HS6ST2, CELF4, CLIP4, MAL, TPP1, CA2, ITGA3, GAA, SLC35B2, SCN1B, STOML3, RPUSD3, PLLP, FGF18, PI15, C1QTNF1, ATRAID, SERPINE2, QSOX2, HLA-DRA, ADAMTS17, LRP5, ARPC1B, SPRED1, LOXL4, LRRC58, CDK5RAP3, AMDHD2, BMP8B, SLC5A4, GTF2H2, OAS1, DAGLA, TP53INP2, QDPR, B3GAT3, SYNE3, AKAIN1, NFE2L3, ZACN, PPP1R11, PMEL, KCNS1, TMEM215, SQSTM1, MST1R, PLAT, JPH1, ABCG2, GPM6B, M6PR, AGAP5, UAP1L1, FIBIN, PGM1, SLC18B1, TMEM221, DCLK3, THY1, CAPN11, ADGRE5, HLA-DRB5, RIPOR3, IL1RAP, LAMC1, SLC6A15, SHOX2, CLDND2, C1QTNF9B, PROS1, CALB1, NPL, EFHC1, LRPAP1, BATF3, HMGCS1, KLHL41, PSPN, PLAAT3, ATP6V1B1, HEXB, TNFSF10, NPIPA8, PCBD2, RTKN, GPD1L, NPTX1, NR6A1, PAPPA2, PLEKHB1, ACP6, LSMEM2, ITPR3, OAS2, MGAT4C, SLC23A2, ALK, NEU1, AQP7, FYB1, ITIH5, CAPNS2, LRRC52, GBA1, LHFPL6, CHRNE, HPS6, NABP2, SHISA9, ATP1A1, ATP5MC2, CTSC, SLCO2A1, PPT2, SPRY4, TM7SF2, COL20A1, SPP1, UBTD1, AZU1, ROCK2, CLN5, HSD17B13, DDX4, TCEAL5, ZDHHC4, FNDC10, TMED3, POU4F3, TMEM63C, SYNGR2, LMOD3, OLFML3, DUSP4, GPX3, ATP10B, CPT1B, MFNG, RRAGD, GNPTG, NCAM2, ACSS1, TENT5B, LPCAT2, DAO, MCAM, FGFR1, IRF2, RFX6, VWA5A, RAP1GAP2, TMEM171, PAGR1, D2HGDH, LRP1B, TUSC3, PIGS, ANGPTL2, FUCA2, ZNF774, CTAGE1, GLDN, SEMA7A, ATF3, GATM, SDC3, CNPY4, ASCC1, MAN2A2, HMX1, ECEL1, MACC1, SEMA3G, SRGAP2C, EGR2, LENG8, CST3, P4HTM, HLA-DRB1, SNX22, CXCL10, XIRP2, ZNF860, TBL1Y, AP1G2, NT5C, ME2, TBX22, MILR1, PLOD3, KIF26A, BBS5, MBL2, MEIS3, SLC35F1, ENO3, STEAP2, ANKDD1A, ST8SIA5, MICALL2, RGMB, AHRR, ATP6AP1, PLA2G4C, RHBDL3, COBL, APMAP, GFRA3, GRAP, CHRNA7, SHISAL1, NKPD1, NTRK3, ETV3L, LSAMP, NID2, SLC19A3, CTNS, NFATC2, PDK4, MFGE8, PARP14, GABRR2, SCN4A, FCRLA, P2RY1, RGS20, RXRG, KCNJ5, CDKN1C, KCNT1, DNAI1, AMY2A, SCCPDH, PABPC1L, TXNRD2, RASGRP4, PDE10A, BST2, CITED1, MX1, PGA5, PHYHIPL, NAGLU, GAS7, UBXN8, SETD4, PRKAR1A, IGFBP5, LAMA1, SLC15A3, CDH19, LMBRD1, PKNOX2, UBL3, PIP4P1, CDH23, TFPI2, PRDX4, ISCA1, PIGT, HAVCR2, TRNP1, PRAM1, RHPN1, FBP1, CDHR1, LPAR1, AKR7A3, SH3D19, CD14, SLCO4C1, AFAP1L2, KCNJ3, HAS2, CD74, POLI, EMX2, POU3F1, GNPDA1, ARSA, HLA-DPB1, ITGB8, ARTN, SST, ARMC10, ARL2BP, GRM4, ITGA7, KEAP1, SVIP, SLFN11, POTEI, ALDH1A3, MATN2, PLXNB3, MYORG, ENPP4, YIPF6, FSTL5, HAPLN4, RAB29, HLA-DPA1, PLPPR1, KLRC4, VIPR2, PMP22, LINGO2, SLC8A3, PTHLH, HLA-C, CDH1, CGN, PMP2, PCSK7, RASSF4, DMAC1, TNIK, VAT1L, COL6A1, ADGRG6, TACC1, TAC1, CCL27, C1QTNF2, CARD10, PSAP, ECHDC2, PHYH, CACNA1F, BAALC, NFKBIE, PPP1R42, SCARB1, COL5A3, MGAT5B, CCNP, TC2N, ENTPD6, KLKB1, CRTAP, MIXL1, DMTN, GRIK3, TGFBR3, PRKCA, TRIM71, EPHX3, STN1, NLGN3, MMP15, SCARB2, SMCO2, RETREG1, HLA-B, SPATA6, SOX6, TRPV4, MAG, SHISA4, DDT, RUMY2, ZNF492, ENPP2, DDX56, NR5A2, RAB3C, IGSF11, KCNJ12, NTNG2, SUSD2, GPR4, PRDM14, PACRGL, TMEM17, SUGP2, HSD11B2, LRIT3, LIN28A, FKBP2, SLC22A31, OSTM1, BTG1, MOK, EMC3, LRATD1, S100A1, GJB1, SUMF2, GPR17, SCGB2B2, BTN3A2, MFSD6, CNTN6, CSMD3, TENT5A, ARHGEF11, CHST15, TPD52L1, TAPBP, CD9, DBH, GPR135, MGAM2, S1PR2, COL2A1, ZDHHC6, CILP2, ZYG11A, FIGNL2, NR4A2, NPNT, MFSD12, GRN, ITM2A, G6PD, TIMP1, KCNA2, CRHBP, GABARAPL1, MYO16, PHGDH, SEC14L6, TTYH1, BIRC3, RAB17, RENBP, RPS6KA1, CD47, GNG11, DUSP6, SLC29A1, TNIP3, CRISPLD2, USP54, SP140, SCN4B, GRIK1, VSIG10L, LGI4, SNX24, DMRT2, RHBDF1, OTOL1, SERINC5, CORO7, S100A6, DPP7, ORAI1, ACBD4, TMEM59, SLC17A9, RANGRF, MRO, GPR61, TMC8, NOMO2, MDGA1, EXT2, SARAF, ZNHIT3, F10, DRICH1, SLC38A6, IFI35, CTSD, PLEKHO2, JMJD1C, PGAP6, B3GNT7, LMAN2, L1CAM, ADGRG1, SMIM31, FREM2, HHATL, PAQR5, FAM162B, SLC29A2, CADM4, MAPRE2, FTL, PPM1N, BRSK1, ZNF804B, RELB, GLMP, PLEKHB2, BCAN, CD63, LHFPL3, SPHK2, SLC16A4, GPSM2, CIT, CRYL1, PLBD2, CHAD, PRXL2A, TMEM147, SEMA3B, QSOX1, CD82, ATPAF1, PARP15, CYP1B1, COL15A1, SLC6A2, MUC12, LCTL, BSG, PHLDB3, HHEX, GALNS

Column: mmc3.xlsx-Cocul_vs_iSN_alone_DEG_Down-Unnamed_8
Genes (16): ADAM12, GPR17, ITGB8, RGMB, POU3F1, COL5A3, PRKCA, SEC14L2, LIN28A, S100A6, SVIP, CIT, BCAN, RTKN, TRDN, ITPR3
